Paper: PMC12501231
Source: Rummagene, which extracts columns of genes from supplementary tables. Genes are given as human symbols even where the study used another organism, and not in the table's order.

Column: 41398_2025_3601_MOESM2_ESM.docx-0-Abbreviation
Genes (9): CCL5, CETN1, GFAP, IL1B, IL4, IL6, NEFL, SCGB1A1, THBS1
